Paper: PMC6698292
Gene lists read by software from the paper's tables and supplementary files (Rummagene). Names were converted to human gene symbols, whatever the organism studied; row order is not kept.

Column: main.nxml--Locus
Caption: 9.4 × 10–4; only a total 6 SNPs reached nominal significance (P < 0.05) (**Table 2**)  Kidney function based on eGFR at baseline and at the follow-up reexamination in relation to wGRSCKD and the individual SNPs included in the genetic risk score for CKD (GRSCKD) in 2301 participants from the Malmö Diet and Cancer Study–Cardiovascular CohortP valuea,b−1.26 (0.22)CASP9LASS2SYPL2CACNA1SSDCCAG8DDX1GCKRALMSCPS1IGFBP5LRP2TFDP2SKILETV5WNT7ASHROOM3NFKB1DAB2SLC34A1VEGFASLC22A2ZNF204TMEM60PRKAG2UNCXKBTBD2RNF32STC1PIP5K1BWDR37A1CFMPPED2KCNQ1AP5B1SLC6A13TSPAN9PTPROINHBCDACH1INO80GATMWDR72UBE2Q2UMODDPEP1SLC47A1CDK12/ FBXL20BCAS3NFATC1SLC7A9SIPA1L3TP53INP2BCAS1
Genes (50): NFATC1 SLC22A2 STC1 WDR72 CERS2 IGFBP5 INHBC AP5B1 PRKAG2 UBE2Q2 CPS1 NFKB1 WNT7A DAB2 BCAS3 KCNQ1 BCAS1 SHROOM3 SIPA1L3 TMEM60 UMOD DACH1 SLC47A1 PIP5K1B TFDP2 TSPAN9 SYPL2 UNCX VEGFA GCKR SKIL A1CF RNF32 SDCCAG8 LRP2 INO80 DDX1 CASP9 SLC34A1 TP53INP2 SLC7A9 SLC6A13 WDR37 PTPRO GATM KBTBD2 DPEP1 ETV5 CACNA1S MPPED2
